Paper: PMC11770474
Gene lists read by software from the paper's tables and supplementary files (Rummagene). Names were converted to human gene symbols, whatever the organism studied; row order is not kept.

Column: JCMM-29-e70377-s001.xlsx-Brain-probeID; JCMM-29-e70377-s001.xlsx-Brain-Gene
Genes (17): CABCOCO1, DRAM2, DRC5, FBLL1, GPR146, ITGBL1, KSR1, LAMC1, MTHFSD, NUP35, PLAC9, RAB3IL1, RARS1, SLC38A10, TM6SF2, TNS2, ZNF597
